Paper: PMC11263679 (part 2 of 3)
Gene lists read by software from the paper's tables and supplementary files (Rummagene). Names were converted to human gene symbols, whatever the organism studied; row order is not kept.

Column: 41598_2024_66946_MOESM1_ESM.pdf-70-CDRT4
Genes (49): TSEN15, LONP1, BOLA3, OIP5, EEF1AKMT1, CELSR3, NEMP1, PASK, FAF1, FTO, KCTD7, PHB1, INPP4B, IL27RA, GPAM, HNRNPR, ANXA6, FAM167A, PLSCR3, ZXDB, GLCCI1, DOLPP1, CPSF6, IARS1, SLC7A6, PWP1, ZBTB9, SPIN4, MORC2, DYRK2, TCTN3, NELFCD, MRPS30, CFAP97, CYFIP2, CARMIL2, PRMT1, ASF1B, SMARCAD1, KDM1A, TNIK, GOT1, TRNP1, CDC7, EIF3C, LMF1, ILF2, GSDMB, HSP90B1

Column: 41598_2024_66946_MOESM1_ESM.pdf-71-MGC26718
Genes (48): RILPL2, CPAP, EMILIN2, F11R, SBF1, IL6R, NUAK2, LRRFIP2, TTC16, NEMP1, SLC2A6, RHBDF2, CCNB1, LCMT2, H2AC6, MYO1G, NACC2, FBXL13, PLAAT1, MCM8, E2F8, SLC9A8, CDC42EP2, NT5C3A, FAR1, MYC, NAIP, CDC25A, ATP6V1B2, SLC15A4, ARAP3, GUCY1A1, ZFYVE16, SNX13, S100A8, CETP, SHMT2, GLUL, TICAM2, CD300LD, ATP1B2, GLYATL2, SDCBP, ITPK1, CHCHD6, TALDO1, CD1C, SLC6A4

Column: 41598_2024_66946_MOESM1_ESM.pdf-72-STK38L
Genes (50): CTRC, KCNJ10, SLC16A5, TESK2, TMLHE, PISD, DNM3, ADAM8, IL36G, CEBPB, GSDMD, GBGT1, TSC22D3, TRANK1, HAUS4, LGALSL, HSD3B7, ZNF213, CPEB4, DHRS13, SLC40A1, SMPDL3A, CD40, KIAA0232, PDK3, GMFG, SRPK1, NUCB1, LPAR6, TMEM154, S1PR3, LILRB3, RHOT1, ANXA1, UBE2L6, TMEM121B, CEP162, KCNMB1, ARHGAP26, CAPNS2, IFITM1, RIT1, OR6B2, CCPG1, PPP4R1, ECE1, CSAD, CASP4, STAT3, SLC2A3

Column: 41598_2024_66946_MOESM1_ESM.pdf-73-PTPRJ
Genes (49): ITPRIP, RIPK2, ERV3-1, SNX20, ACER3, NFE2, FYB1, CALCOCO2, LYN, APH1B, CXCL8, TMEM164, PFKFB3, AKAP13, SERPINB1, CYTH4, GDPD5, IFIT5, HTATIP2, MUTYH, NETO2, ITPRID2, SAMD4A, ATP8B4, FIG4, REPS2, ASAP2, SLC19A1, RNF130, MLKL, TNNC2, RENBP, CIMAP1B, TMC4, SPI1, TNFRSF10C, TNFRSF1A, NFIB, USP15, TYROBP, IDI1, SELPLG, GAA, CEBPD, MAX, MMD, LPAR2, MAN2A2, CMTM6

Column: 41598_2024_66946_MOESM1_ESM.pdf-74-MNDA
Genes (50): HPSE, RNF141, PYGL, MS4A6A, TRIM21, HRH2, PARP9, DOK3, MR1, STAT1, DDIT3, CKAP4, KLHL2, PARP14, LONRF1, RP2, AIF1, IFI30, NFIL3, JMJD1C, RGL2, TRIM27, RCVRN, LPAR2, H3C4, ST8SIA4, TFPI, ABHD2, CAPZA2, SVIL, ATG16L2, CDS2, MPZL1, PLAGL1, MXD3, NDST1, KLHDC8B, WSB1, TSEN34, XPO6, HLX, P2RY12, REM2, PLPPR2, SELL, MAZ, FFAR3, MTX1, NUMB, ATF6

Column: 41598_2024_66946_MOESM1_ESM.pdf-75-ARL11
Genes (47): UBXN2B, CD58, LTBR, RNF144B, LAT2, ABLIM3, ETV6, PPP2R5B, ENTPD1, EPB41L3, VMP1, PDLIM7, GPR141, MSL1, IL17RA, CTTN, SLC45A4, TMEM144, CNIH4, NRBF2, ROGDI, KIF1B, ARAP1, OSCAR, DDAH2, PANX2, RERE, RHOU, DHRS12, GNG8, UBR2, EIF4E3, DENND5A, BRSK1, BRI3, ITGAX, PAK1, TRIB1, CYBB, RILP, SLC25A37, ACTN1, RIGI, SKAP2, ASPRV1, ZNF701, LPGAT1

Column: 41598_2024_66946_MOESM1_ESM.pdf-76-RAB11FIP1
Genes (47): FAR2, PLXNC1, PSMB9, TNFSF14, CYB5R4, SYTL4, TAPBP, H4C8, FHL1, LACTB, GCH1, IL1R2, SECTM1, DNAAF11, GPR42, TYMP, RNASEL, SPOCD1, LATS2, TRAFD1, CABP5, FLOT1, CEACAM4, FES, SULT1B1, NTNG2, CTBS, CPQ, SLC38A5, GNB4, PILRA, DYNLT1, SELP, NDUFAF3, ETS2, SAMD9L, KDM6B, PFKFB4, RNF19B, SRBD1, FBXL5, VCPIP1, C5AR1, C5, GRINA, MEGF9, C1QA

Column: 41598_2024_66946_MOESM1_ESM.pdf-77-GLRX
Genes (46): PIP4P2, SHKBP1, CCR1, PELI1, LYRM1, IL15, VSIG4, DRAM1, BAZ1A, ALOX12, NSUN7, FAM89A, ABCA1, ACRBP, ZNF185, FNDC3B, SUSD6, SIGLEC5, TM6SF1, SESTD1, TRIM22, TAP2, TLR5, CDK5RAP2, SAT1, TELO2, TSPAN9, IFITM3, SERPINA1, RGS18, FAM8A1, VAMP3, GNG11, SLC2A14, GM2A, JAML, TUT7, H2AC20, YBX3, ACSBG1, CHMP5, MCTP2, BCL3, ZNF230, AGO4, DDX60L

Column: 41598_2024_66946_MOESM1_ESM.pdf-78-NADK
Genes (49): NUDT16, PPP1R3D, ITGAM, SOCS3, GLT1D1, JAK2, NCF2, CLEC2B, CD300A, TLE3, SQOR, FCAR, SIRPD, SLK, CTSA, BASP1, NABP1, SLC22A4, SLC26A8, IFNAR1, MBOAT7, TMEM165, SEMA4A, STEAP4, CTSS, CLEC4E, IL1RN, H2AC8, BAZ2B, DMXL2, VNN2, ASPHD2, MAPK14, WDFY1, AIG1, H2BC21, SHTN1, IRF1, DOCK5, RRAGD, LMNB1, CLEC4A, AGTRAP, TIMP2, SV2A, IRAK3, PELI2, GADD45B, SLC22A15

Column: 41598_2024_66946_MOESM1_ESM.pdf-79-PROK2
Genes (50): GUK1, PLXDC2, ASAP2, ST3GAL6, ZDHHC18, BCL6, TBC1D8, TREML1, TNFAIP6, H2AC18, CASP1, HK3, GYPC, IGF2BP3, PROK1, FRAT2, EPSTI1, EGLN1, SNX10, H2AC19, RAB31, TIMM10, FCER1G, DUSP1, CKLF, PRRG4, TREML2, DGAT2, C1RL, CPD, SLC16A3, RGL4, PLAUR, FOS, DENND3, NRGN, SIRPA, PHTF1, RNF13, SLC31A2, FBXO6, GNAQ, TMEM88, NCF1, MSRB2, CATSPER1, FCGR3B, LILRA5, MEFV, LRRC25

Column: 41598_2024_66946_MOESM1_ESM.pdf-80-TNFRSF10B
Genes (47): TCN2, HSPA6, SBNO2, BST1, TNFSF10, TREM1, RNF149, NIBAN1, TMEM140, RNF24, CLEC4D, HLA-C, IGFLR1, TSHZ3, NCF4, AIM2, FGL2, SCO2, TLR4, VWF, CLEC12A, ST6GALNAC2, BEND7, CFH, JAM3, ETV7, ZNF200, GCA, PFKFB2, DUSP3, MAP3K20, FRMD3, SMCHD1, ST3GAL4, ADCY3, APOL1, SORL1, JUNB, FRAT1, GFUS, FAS, BMX, CD300LF, ERLIN1, CTDSPL, PTAFR, RALB

Column: 41598_2024_66946_MOESM1_ESM.pdf-81-SEPX1
Genes (49): PF4V1, NLRC4, SOCS1, MPL, LIN7A, SLC6A12, LRRK2, MYBPC3, TLR2, SLC6A6, PGS1, DYSF, ZMYND15, MXD1, SIRPB1, TNFSF13B, MAML3, GRAMD1B, FCGR2A, RFX2, CSF2RB, EVI2A, CALHM6, GBP2, NFXL1, STN1, P2RY14, NOD2, AQP9, SLAMF8, IFIT2, TLR6, IL1RAP, CR1, GPR160, NT5M, GBP4, RBM47, GLDN, SPARC, RTP4, VAMP5, FLVCR2, CSF3R, CRISPLD2, FPR1, GADD45G, CAVIN2, TNFAIP2

Column: 41598_2024_66946_MOESM1_ESM.pdf-82-RAB20
Genes (49): MMRN1, STX3, RAB24, FFAR2, RHD, ZNF438, SERPING1, ADGRG3, KREMEN1, POLB, KIFC3, LIMK2, IL13RA1, STK3, PROS1, CXCR2, LAP3, C2, LRG1, CXCL10, PPBP, IL27, STX11, IL18RAP, OSM, CLEC1B, ALPK1, ANXA3, CXCL9, SH3BGRL2, TPST1, TIFA, NAMPT, BEST1, TGFA, MYL9, RAB3IL1, ALDH1A1, SIPA1L2, DSC2, ROPN1L, CMTM2, ADM, IL18R1, TLR8, APOL6, GNG10, FPR2, ADGRE2

Column: 41598_2024_66946_MOESM1_ESM.pdf-83-CXCR1
Genes (39): KCNJ2, IDO1, IL1B, PDCD1LG2, PSTPIP2, ANKRD22, GK, WARS1, DHRS9, CASP5, SMARCD3, HCAR3, BATF2, C1QB, SOD2, P2RY13, LY96, ZDHHC19, CMBL, C4BPA, HCAR2, GBP1, SORT1, LPCAT2, C1QC, PTGS2, F2RL1, PLEK2, CD274, FCGR1A, CACNA1E, MYOF, LHFPL2, GBP5, HLA-DRB1, IGSF6, CEACAM1, GBP6, KCNJ15

Column: 41598_2024_66946_MOESM1_ESM.pdf-84-Gene
Genes (45): CD79A, CDC20, ICOS, VPREB3, TNFRSF13B, CCNB2, CHI3L2, SIRPG, ZBED2, EIF2B5, ITM2C, LEF1, JCHAIN, LIMS2, CD52, PDCD2L, CRIP2, GPR18, AURKB, GPR183, PCLAF, HBZ, GZMK, STRBP, CD19, TOP2A, HRK, LRRN3, TXNDC5, CCR9, OSBPL10, CACNA2D3, TNFRSF17, AGMAT, ID3, PRSS33, CDC45, PNOC, GLDC, CD27, CDKN1C, SLC16A10, FCRLA, SCGB3A1, NCAPG

Column: 41598_2024_66946_MOESM1_ESM.pdf-85-ANKRD55
Genes (49): POU2AF1, TYMS, BUB1, CXCR3, EEIG1, THOC3, BCAR3, ZNF260, FCMR, RFC3, MOB3B, APOBEC3B, NSA2, CHEK1, PTGDR2, PDK4, HIBCH, CDCA5, TNFRSF13C, HES4, E2F5, ABCB9, MCM7, CKS1B, CEP55, TIMD4, CDKAL1, ALDH18A1, RFC4, AURKA, MCM2, CRIP1, PAICS, EVL, CDKN3, IMPDH2, EBF1, CENPA, MCM4, AXIN2, RRM2, CLDND1, BCAS4, DNAAF10, KIFC1, GINS2, PRKAR1B, FAM3C, DLGAP5

Column: 41598_2024_66946_MOESM1_ESM.pdf-86-CTLA4
Genes (48): CD72, HNRNPH1, EPHA4, POLA1, CTPS1, TMEM14A, STAP1, SOWAHC, SPDL1, ABLIM1, QPRT, DPPA4, CDCA4, CCNA2, TRIP13, SLC25A4, PRC1, GPRC5D, ZNF823, TMEM156, ZNF573, CDT1, TRIB2, ASPM, DENND5B, CLIP3, COBLL1, IFNLR1, NTHL1, NOP16, CKAP2L, CDCA2, CCR7, PACSIN1, RPLP0, FLNB, DNAJC9, COX11, MELK, RAN, MTSS1, MRPS26, SLAMF1, PBK, OLIG1, UFSP2, PDE7B, RIOK2

Column: 41598_2024_66946_MOESM1_ESM.pdf-87-PHGDH
Genes (50): TK1, PDCD1, STOML2, BTLA, SPIB, STMN3, REXO4, ZNF593, STT3B, NOP58, HLA-DOB, PARP1, PVRIG, TMEM237, STAMBPL1, CDCA3, RAD51C, KBTBD8, HSPH1, ELP4, MCEE, HASPIN, HDAC1, RETREG1, PASK, SAMD3, BZW2, LRATD2, GTSF1L, KIF20B, SIRT4, PPP3CC, SLC38A1, BOD1, PARK7, MAP4K1, CLEC4F, MCM6, KLHL3, EZR, PTPRK, CCR6, ADA, SCML4, BOLA3, NSA2, SIGIRR, VPREB1, RRM1, FAM167A

Column: 41598_2024_66946_MOESM1_ESM.pdf-88-TEX10
Genes (50): ZMYND19, DENND2D, CSE1L, SDF2L1, DDX50, ZNF215, IPO7, RPL22, GPX7, UBA5, KIFAP3, CD79B, NEMP1, MEI1, NCR3, SNRPF, EZH2, HDDC2, HJURP, CD8A, NCBP2, CHAF1B, WDR54, LSM2, GARRE1, RAB30, CXCR5, CD248, GNG3, TBC1D4, STK39, AHI1, SHISAL2A, RNFT2, ZFP82, PPIL1, TRMT13, PCED1B, SEL1L3, VRK1, CUTA, LIME1, MRPL12, LIMA1, CD40LG, SACK1D, PPA1, ANKRD46, TIMELESS, TRIM47

Column: 41598_2024_66946_MOESM1_ESM.pdf-89-WDR57
Genes (49): ATAD2, OPN3, CELSR3, PARM1, PSMD10, CCNF, TFAM, DNAJB11, GTPBP4, CPA5, POLR1C, CDC25C, UBE2T, SLAMF6, PWP1, TPX2, FAM43A, RBM17, CCDC134, GLO1, TTC27, UCK2, KRR1, ZNF256, GSPT2, GLCCI1, EXOSC7, HNRNPA1, PLAAT2, LAS1L, ITK, CDCA7L, EBI3, MANF, GOT1, UCHL5, CD83, KMO, NT5DC2, GNL3, DDX47, SRPRB, TULP4, KIF20A, LSM4, DNAJC19, TCL1A, RFTN1, POLR2D

Column: 41598_2024_66946_MOESM1_ESM.pdf-90-WDR12
Genes (49): NSG1, DDX10, CD320, ALG8, KLHL42, PTTG1, ADAM23, RBM4B, KLF12, PPIH, CHCHD6, NXT1, FCER2, RPL13A, ZFP90, ILF2, HMMR, OR2K2, BHLHE41, SAAL1, TUBB3, CCNE1, THOC1, KIF4A, CD28, MRPL14, RBM14, MDFIC, FCRL3, AP3M2, TNFRSF25, FARS2, EEF1AKMT1, SCG5, PTDSS1, PPAT, NHP2, PPAN, CCNQ, SFTPD, PEBP1, NUP37, PIGK, PYHIN1, ATXN7L1, ZW10, API5, DDX18, CBR4

Column: 41598_2024_66946_MOESM1_ESM.pdf-91-NDUFS3
Genes (48): CD3D, SS18L2, SELENOS, GPATCH4, MRPS9, DIS3L, SH2D1A, SDAD1, NIF3L1, RPAIN, SIVA1, UCKL1, ATF7IP2, TUBB, GRWD1, BYSL, C1QBP, RPA3, TSPAN3, FIGNL1, NUBP2, SHMT2, COX5A, NUSAP1, TMEM168, TMEM204, ENOPH1, H4C3, MTERF3, ADK, SMYD4, NOL11, CEP78, TYSND1, SLC25A15, EIF2A, AGPAT5, RUVBL1, CD24, TECR, NPM3, NUP42, SAMM50, PDCD5, HSPA8, MMACHC, SET, FAM117B

Column: 41598_2024_66946_MOESM1_ESM.pdf-92-ATIC
Genes (49): FAHD2B, MRPS24, RALA, MRPL46, PIGP, SEH1L, GATB, CNOT6, HERC2, ZNF296, MRPL35, MARCKSL1, CCNC, RAB33A, SERP2, MRM3, IGSF21, LMNB2, GPT2, IL27RA, ZNF22, ELAPOR2, PRMT7, NLRP2, SLC7A6, BLK, PLK4, MCM10, NSMCE2, MPV17, DNAJC24, CNIH1, TMED10, ZNF121, RRP15, MIPEP, PDE4D, FAM50B, TLE5, SLC29A1, LCMT2, HMGN1, ADSL, MRPS31, DPH5, CD247, DDX21, CRTC3, GINS3

Column: 41598_2024_66946_MOESM1_ESM.pdf-93-EXOSC6
Genes (50): SIDT1, BIRC5, GAPT, LAX1, TUBG1, APOD, PDCD2, PAFAH1B3, ANAPC10, CHEK2, MRPL58, NOLC1, NUP160, TBC1D19, POLR2H, PRMT1, CDCA7, SAE1, BCL2L12, CKB, H2AZ1, AUTS2, DONSON, POLR3K, OGT, SGPP1, ZNF548, TOMM22, NOP16, CCT8, CENPM, FASTKD1, QSOX2, NEMP1, PRORP, BCCIP, MRPL52, CD96, FMO4, MTA3, MRPL2, GEMIN8, IGFBP4, GTF3A, KNTC1, GATA3, NELL2, CD38, TXNDC12, RPUSD2

Column: 41598_2024_66946_MOESM1_ESM.pdf-94-WDR61
Genes (50): CDCA8, ZNF236, RRS1, MAL, SYT17, MCPH1, PMM1, NUP107, MRPS30, SNRNP40, LYAR, CLYBL, PSMB5, SERPINA10, SFMBT1, AGA, STT3A, BEX2, CYB561A3, PDXP, COX10, METAP2, HSP90B1, NDUFA12, TMED3, SUN1, HIBADH, PCMTD2, CHST12, MDH1, SEC22A, TMEM209, PRPF4, CPSF6, ZNF30, LPIN1, NCAPG2, TOP2B, PPIE, EEF2K, ANAPC7, UCHL3, EXOSC5, WDR36, POLE2, CYFIP2, HNRNPA0, CCDC191, GNB1L, ASNSD1

Column: 41598_2024_66946_MOESM1_ESM.pdf-95-HINT1
Genes (50): NDUFS5, LAGE3, TIMM44, UPF3B, PGAM5, WEE1, MCM5, NUCLEOLIN, TSPYL5, PCID2, ARL5A, RNGTT, SLC35F2, CDK2, LBH, UHRF1, MPHOSPH9, SMARCAD1, METTL3, SPRED1, KRTCAP2, ATL2, LARS2, MAGED1, POLR3B, SNRPG, PDHB, MRPL54, CCR4, TIMM9, NDC1, RP9, TMEM160, CENPP, CDK2AP2, LY9, CDRT4, CXXC5, SWAP70, ALDH7A1, FUBP1, TMEM126A, DDX55, MORC2, FNBP4, ZDHHC16, USE1, IL23A, POLE3, IDH3A

Column: 41598_2024_66946_MOESM1_ESM.pdf-96-NDUFAF2
Genes (50): GLRX3, PDIA6, SLC25A29, CCDC34, GINS4, TARBP1, SMARCE1, DKC1, BPNT1, CDC23, THEM4, EBNA1BP2, PAAF1, FOXO1, DGUOK, ZNF33B, DTX3, EIF2S3, HSPA9, CPNE5, GPR55, OSBPL9, DNAJC8, ENTR1, CD2, TMX2, TLE1, NSUN6, TRAF3IP3, GATM, FBLN2, SEC11A, METAP1, FEN1, DCPS, FBXO22, PRKCH, PPIAL4A, HPGD, ZNF285, EZR, TOMM20, KIF2C, DCTPP1, NSMCE4A, POLR2I, ZNF589, RBM15, CSTF3, COPS3

Column: 41598_2024_66946_MOESM1_ESM.pdf-97-RRP1B
Genes (50): BFSP2, MED20, ASF1B, MAT2A, RAE1, NUP85, CSNK2A1, CLASP2, EIF4A2, CHAF1A, MFGE8, DRG1, TBCA, CENPE, PIK3C2B, SRM, CD5, MYB, MANEA, VPS35, BCS1L, RAPGEF5, KIF22, PLSCR3, QRSL1, RPP21, HIRIP3, RSRC1, TDP1, SMC2, ZNF286A, RNASEH2A, ZNF621, PARP15, CKAP5, KLHL20, PLS3, RPS5, AK3, GOT2, NAT10, MTG1, NDUFB8, LSM8, LTV1, DCAF4, ACTL6A, ZNF462, APEX1, POLR1F

Column: 41598_2024_66946_MOESM1_ESM.pdf-98-ARHGEF5L
Genes (48): IAH1, RSL1D1, NMT2, MCM3, PRPS1, CRELD2, NIT2, DOCK9, LPAR5, BUD23, B9D1, AIMP2, ALYREF, TCERG1, TARP, CR2, MSANTD4, SLC15A2, PDIA5, COMMD3, GPN1, RAB29, MRPS15, CCDC102A, SAC3D1, ATP6V0E2, SLC4A7, SIGLEC8, ELL3, SRSF6, CCT4, ARPC5L, ZDHHC23, UQCRFS1, ATPAF2, CYP2J2, AHCY, FAM24B, GTF2E2, PAQR7, GOLGA3, CCDC127, CNOT9, KIF11, ATRIP, POLR2F, CEP85, SNX5

Column: 41598_2024_66946_MOESM1_ESM.pdf-99-EMG1
Genes (48): ZBTB9, DARS1, TP53, DET1, RCAN3, EPRS1, CAMK1, CCDC66, RPL36, HNRNPD, ZPR1, UBAP2, KDM1A, TUBB2B, ENDOG, LIPN, PEX11B, FKBP11, CXXC1, OIP5, DPAGT1, PDCL3, RPS24, NDUFAF1, SLC41A3, MYH10, METTL5, TACO1, GFPT1, TRIM32, GNL2, DYNLT2B, ITGB1BP1, CCDC106, ACAD11, KRT72, ATP5PF, HADH, NIP7, MRPL36, CSTB, MAEA, CDK5RAP1, ETFB, THNSL1, RDH13, PIK3IP1, ZNF35

Column: 41598_2024_66946_MOESM1_ESM.pdf-100-CASP2
Genes (50): GNG7, ZNF416, OLIG2, GFI1B, SAMD4A, NFKB2, CMPK1, ATG9B, DHRSX, RNF123, DYNC2I2, HNRNPM, GPA33, EVA1B, PUS1, NCAPD3, TOMM5, CEBPD, RRBP1, MCUB, THBS3, ZNF594, ABHD10, ZNF79, FXYD5, RTP4, BAG6, NIFK, ACTN1, KIF1B, MED6, IL7R, GORASP2, ESYT1, MTBP, PCDHB9, WFS1, ZNF263, CXCR5, XRN1, RPL12, CRYGS, PIEZO1, PNKD, LRP10, TRAPPC6A, PPP1R8, TRIM10, HDGF, ATP5F1A

Column: 41598_2024_66946_MOESM1_ESM.pdf-101-ZNF281
Genes (46): TTC7B, HK3, FAH, NDUFB9, EPAS1, GRAP2, SLC22A16, ACOX1, SAR1A, SIRPA, DRAM1, SP100, EIF1AX, C1RL, TNIP1, ARG2, WDR26, RPH3A, FOSL2, YPEL3, CMIP, PRIM2, SMNDC1, ELL, GPRIN3, NBN, MAVS, MT1G, CYBB, HCN4, PNPLA8, WASHC2C, ISCA1, YY1, HERPUD2, SPTA1, LGALS8, RAPGEFL1, FAM76A, CAV2, AP2A1, IRAK3, KCNMB1, MINDY1, B4GALT5, CCNDBP1

Column: 41598_2024_66946_MOESM1_ESM.pdf-102-PPP4R2
Genes (49): WNK1, SACK1F, ATF4, HSD17B11, USH1G, CETP, ROCK1, GLUL, H4C8, QRICH1, A2M, CXCL14, GUCY1B1, TMEM154, SF3B1, DUSP1, GPBP1L1, PPP1R15B, TDRD1, MAP1LC3B2, PILRA, HSPA4, UGCG, TRPM2, ATF1, IQGAP1, ELOVL7, HEBP2, TRIM9, ZNF777, SNAP23, CHSY1, MMP25, FKBP8, POC1B, ATG2A, MKNK1, CUX1, ARFGEF1, PNPT1, TRIM24, KIAA0408, JUNB, DMXL1, GET1, PIK3CG, TUBA3D, IP6K1, BOK

Column: 41598_2024_66946_MOESM1_ESM.pdf-103-EIF4G3
Genes (48): CCNT2, PDK1, STOM, MYO1F, NDST1, PYGL, ATXN1, GALM, ZRANB1, TPM4, NCF1, GABARAPL2, CDC34, H4C5, TIFA, RHCE, PLEKHO2, AGTRAP, GAS2L1, NR1D1, ZC3H11A, MAP1A, UHMK1, FGFR1OP2, RNF19B, TMEM140, TRIM38, TDRD9, LYZ, GPR42, RNF13, ETV6, CAT, SREK1, HAUS2, SDSL, UBE2B, OR51S1, TRPM6, STAB1, MBD4, PTCRA, NCF4, RNPC3, HBQ1, WWC3, PGAP6, RNF10

Column: 41598_2024_66946_MOESM1_ESM.pdf-104-HSPA6
Genes (48): CREG1, SESTD1, ADAM8, WNK1, MOB1B, FAM20A, BAGE3, RNF213, ZNF185, LCOR, SPIN1, OSBPL11, CLEC4E, IRX3, CD300A, PNPLA2, GLDN, GALNT3, SLC25A37, LCP2, MARK2, PTAFR, SP110, LY6G6D, TAF4B, CD36, GPR146, DNAJC25-GNG10, TAP1, SLC9A8, DENND1A, RBMS1, SLC25A44, BCL2L1, FNDC3B, SIRPB1, TRIML2, TOPORS, GP1BA, RERE, RAP1B, IFI30, GCA, OSBPL2, SYAP1, ASPRV1, ADGRE2, THBS1

Column: 41598_2024_66946_MOESM1_ESM.pdf-105-TSN
Genes (50): BCL3, GUCY1A1, SLAMF7, HOXC10, TRANK1, TNFSF13B, RNF19A, MICAL2, HMGB1, HES6, GCLC, CPD, IGFBP1, CORO1C, H2AC20, TNFSF10, ZBTB2, LOXL3, RPN2, RHBDF2, SLC38A5, NAMPT, ARHGAP26, ARAP1, CBX3, ST6GALNAC2, CTR9, BMX, MPP1, YIPF3, NFIA, LPCAT2, PLIN5, CD163, TGM2, VMP1, CHD1, KLF5, MBOAT2, CTRL, CFB, ZNF600, ACTA2, PARP9, GIMAP1, REM2, RNF130, ZCCHC2, TIMP2, RANGRF

Column: 41598_2024_66946_MOESM1_ESM.pdf-106-NADK
Genes (47): CARS1, CCL4L1, ALDH5A1, CD63, ANKDD1A, CLEC4D, RBM7, OPLAH, FGL2, RHOB, NMI, TMEM88, SUCNR1, PHLDB1, TREM1, CTSO, EVI5, CREBBP, SLC68A1, PPP2R5B, UBA6, CARS2, HS2ST1, NT5M, PAK2, S100A8, DCAF11, EXOC8, PDP1, ATP11B, MSRB2, DCTN4, DTX3L, GBP2, ASAP2, DYNC1LI1, FBXO6, GPX8, RHBDL2, MAGT1, ROPN1L, RPL9, GAA, FCGR3A, RBM47, TUBB1, SP3

Column: 41598_2024_66946_MOESM1_ESM.pdf-107-ASGR2
Genes (49): ARHGAP18, SFMBT2, CALCOCO2, UBA3, PRRG4, OAS3, H2AC19, SECTM1, CA2, CLEC1B, SCGB1C1, ABCC4, IL4R, GABARAP, PTMS, TRIP12, UBE4A, SACM1L, CTRC, FPR2, SPOCD1, HCK, GHRL, USP8, TMEM106A, AFTPH, TLR5, PPM1B, RELB, RTF1, PPP1R12A, ITPRIP, ST3GAL4, CLEC5A, SERINC3, CLEC7A, SLC6A6, PANX2, STX11, COP1, TIPRL, KBTBD7, TLR4, ALOX12, JAK2, ESPN, PTPN2, MXI1, PTGS1

Column: 41598_2024_66946_MOESM1_ESM.pdf-108-KIAA0367
Genes (49): NUBPL, MCTP1, CPEB4, KDM3A, ICA1L, MTF2, GM2A, NFXL1, TRIM56, ADIPOR1, APOL6, MPL, ARHGAP25, NFIL3, RNF24, DDX60L, ZNF438, DHRS12, GDPD5, RPS28, HNRNPC, TMEM121B, PTGR2, CD226, PBX1, ZNF860, PKN2, FLI1, HLX, SPATA2L, CIMAP1B, SLC22A4, STEAP4, RTN3, LTB4R, LY6G6F, SORL1, CTSA, EPB41L3, LY96, SV2A, ACRBP, FNDC3A, H2AC7, OR52K2, ASAP2, FPR1, ECHDC1, GADD45B

Column: 41598_2024_66946_MOESM1_ESM.pdf-109-ZNF223
Genes (47): TNFAIP6, BEST1, SLC71A1, MOB1A, FZD2, TSHZ3, DDX6, MPO, H2AC18, SSH1, TMEM86B, ATOSB, TGFA, NDUFAF7, TFE3, ARID4B, FCGR2A, PREX1, DICER1, FTH1, IL1RAP, ABLIM3, ACKR1, RAB6A, BLZF1, ITGAM, MYBL1, FCHO2, HLA-DRB3, RAX2, CR1, MEGF9, VSIG4, CSF3R, MBNL2, KLHDC8B, TET2, ATF5, ADGRE1, PXN, IL13RA1, EIF2AK4, CARD16, SLK, TRAFD1, LYPLA1, SLC1A5

Column: 41598_2024_66946_MOESM1_ESM.pdf-110-IFI27L2
Genes (50): OSBPL8, GTF2H1, IL17RA, CMBL, TAOK1, TLCD4, MED21, AQP12A, SEC24A, MICAL2, CAPZA1, MAPK14, ANPEP, ERGIC1, CXCL5, RAB24, SCO2, SQOR, ABRAXAS1, IL1B, LGALSL, VCF1, ZDHHC18, PLA2G4A, CTBS, SLC5A8, GPER1, TRIM58, VWCE, TSPAN5, RGMA, MTMR6, RAX2, ALPK1, RNASEH2B, C1QA, DSC2, CYB561, IGSF6, SHKBP1, ZMYND15, ANKRD9, HSD3B7, GNA13, IFIT3, FLVCR2, NOL10, EIF1AD, ERI1, GRN

Column: 41598_2024_66946_MOESM1_ESM.pdf-111-IL18RAP
Genes (49): HCAR3, DPYD, SAP30, GNB4, ZNF641, RNF149, NPTN, LTBR, UBE2H, PINK1, GADD45G, BMP8B, DGAT2, TCN1, GTF2H2, SESN3, MFSD11, NAA50, NFIX, MIGA1, LMO2, CXCL9, NAP1L1, USP25, CSF2RB, MAP3K20, CNIH4, PLXDC2, FAM117A, RAD21, CCDC125, CBS, CRISPLD2, CPPED1, HSPB1, VWF, FURIN, LSM6, ELOVL5, ZBTB44, TCN2, CXCR1, BEND7, CAVIN2, BPI, IDO1, SPICE1, DNTTIP2, SLC14A1

Column: 41598_2024_66946_MOESM1_ESM.pdf-112-GP9
Genes (50): RAB6B, SAMSN1, LTF, SBDS, KCTD12, TMOD1, CLTC, CFP, B3GNT5, ZBTB11, RAB11FIP1, PHF20L1, ANKRD33, NLK, SLC40A1, SPATA13, PLEK2, IGF2BP2, SLC26A8, SLC6A8, HACD4, PLXNC1, VCAN, ITGB5, SPRYD3, IDI1, NXT2, SBNO2, RHAG, IRF2, CD46, ADGRG3, DHRS9, SOCS3, MEFV, FECH, RTN4, USP49, BMP2K, RSAD2, CMTM5, ADM, KEL, NDUFAF3, SOD2, CCR1, GBP4, PLAGL1, SEC24D, PTGS2

Column: 41598_2024_66946_MOESM1_ESM.pdf-113-ECE1
Genes (48): LRG1, RBM38, SERPING1, ITGAX, HNRNPLL, NBEAL2, PRDM1, TUT7, TSC22D1, JAM3, YPEL4, DUSP3, VTI1B, TNS1, GRINA, RPS4Y2, H3C4, NOD2, TPRA1, DMTN, GMPR, POTEE, APOL1, XK, FRMD3, TSPAN9, USP6, LRRK2, TIMM10, FFAR2, MMRN1, GRAMD1B, LAP3, ESAM, GNG11, LACTB, KAT2B, CEACAM6, ETV7, GSTA5, MBOAT7, MCTS1, SSTR2, TYMP, TLR2, EAF1, TANK, CIRSR

Column: 41598_2024_66946_MOESM1_ESM.pdf-114-DAPP1
Genes (48): FBXO38, F13A1, OSM, WARS1, LCN2, SPARC, NRGN, CHPT1, H1-2, TNFAIP2, NCF2, PDZK1IP1, GNG10, RRAGD, CXCL10, KCNJ2, GIMAP2, SPOPL, GPR65, SLC6A12, ACTR3, RAB20, DPYSL5, RHD, GP6, ANXA4, FAS, KLHL2, AIM2, TMT1A, BNIP3L, AHSP, GPR84, EMB, TFPI, DYSF, RPL23, SIPA1L2, LIMK2, FAM8A1, IL18R1, RNF213, MMP9, FCGR3B, BOD1L1, PF4V1, KLF1, VAMP5

Column: 41598_2024_66946_MOESM1_ESM.pdf-115-ADCY3
Genes (47): TUBA4A, SRSF11, RAB3IL1, TMCC2, SAMD14, TXNL1, VPS26A, PPBP, CTCFL, CYP4F3, ALDH1A1, ITPRIPL2, WASHC4, SLC2A14, TREML1, C4BPA, KIFC3, P2RY13, HECA, SOCS1, ANP32A, SIAH2, PTGES3, CEACAM8, TPST1, PPP2CB, CTDSPL, PDCD1LG2, SMARCD3, PRKAR1A, HDAC4, TMEM119, BAGE5, CA1, MYOF, C2, HIF1A, TDP2, FYB1, NIBAN1, NCOA1, TMEM158, ZDHHC19, HBD, CLK1, WSB1, MYADM

Column: 41598_2024_66946_MOESM1_ESM.pdf-116-SNX10
Genes (46): ERGIC2, HPSE, CAST, MBNL3, S100A12, CACNA1E, SELPLG, SELENBP1, HCAR2, ITGB3, SORT1, LHFPL2, ZFP36L1, PSTPIP2, F2RL1, IL27, SELP, SLC4A1, ADI1, SPAST, H2AC21, RBPMS2, MYL9, ACSL1, SLAMF8, ILK, EPB42, PROS1, GK, CASP5, GBP1, BIN2, C1GALT1, KCNJ15, HSPA1A, CYRIB, SH3BGRL2, PPIB, GBP3, FCGR2C, WSB2, KREMEN1, CEACAM1, BLVRB, ANXA3, PSG9

Column: 41598_2024_66946_MOESM1_ESM.pdf-117-CD164
Genes (23): HBE1, P2RY14, LGALS3, GBP6, C1QC, ALAS2, HLA-G, RAP1GAP, AQP10, CD274, OSBP2, PIK3AP1, BATF2, APOBEC3A, PTMA, FCGR1A, CALHM6, TLR1, ITGA2B, GBP5, RAB33B, C1QB, ANKRD22

Column: 41598_2024_66946_MOESM1_ESM.pdf-118-Gene
Genes (46): PTGES3, HACD4, VPS26A, RPS28, BLVRB, CLK1, SSTR2, KBTBD7, HNRNPC, SACM1L, RPL14, ORM2, PNPT1, RETN, HECA, TXNL1, ACTR3, PTMA, MBNL2, SLC38A2, USP49, HSPA1A, TMT1A, DNAAF11, CTCFL, ORM1, NUBPL, MFSD11, SRSF11, BPI, PRIM2, ADI1, TMEM106A, ABCA13, ZNF223, LGALS3, CCDC125, CPOX, RPS4Y2, ZNF281, CD24, HRK, APOBEC3A, LRRN3, UPK3BL1, HAUS2

Column: 41598_2024_66946_MOESM1_ESM.pdf-119-EVI5
Genes (47): PPM1B, ABRAXAS1, ICA1L, NIBAN3, EIF2AK4, HSD17B7, MEX3C, NIPSNAP3B, G3BP1, GALNT3, SERPINB2, PEX3, NXT2, CAT, MYB, RAX2, ALPP, B3GNT5, ATF1, MINPP1, EIF3A, ALDH5A1, POTEE, ZNF860, BLZF1, SLC5A8, SBDS, ZNF600, HMGB1, DCTN4, PRG3, MBD4, TARS1, BUB3, ST13, CUL4A, KDM3A, TAPT1, FLI1, ANKRD30B, ANP32A, RAB39B, SH3YL1, TSLIG3A, RHBDL2, SREK1, PKN2

Column: 41598_2024_66946_MOESM1_ESM.pdf-120-UGP2
Genes (47): ADIPOQ, LRRC25, RILPL2, ASCL2, NDUFAF7, CYP2C9, PPP1R14A, CD33, MAFB, TRAFD1, RNF13, NDUFB9, CDKN2C, BAIAP2L1, KLHL24, FFAR3, ZNF420, FSTL3, WDFY1, LGALSL, TAP2, CBR1, GPX8, GGT1, GADD45B, ADAP2, NLRP8, GHRL, BATF3, FMC1, HLA-DMA, OR9Q1, RNF19A, IGFLR1, NUDT16, PCSK6, BMP6, SORT1, DCAF11, ITGB5, ATP1B1, NOD2, TCHHL1, CD151, OR2K2, POLB, NPNT

Column: 41598_2024_66946_MOESM1_ESM.pdf-121-APOBEC3G
Genes (50): TMSB15A, GALM, CABP5, TMEM51, H1-4, GRAMD1B, RP1L1, RHOU, IRF1, IFITM1, RIGI, SLAMF8, ACP2, PARP14, CIMAP1B, SPATA20, GK, PGRMC1, SAMD9L, GGTLC2, JAM3, SCGB1C1, SNX20, SP100, TAX1BP3, IFIH1, ACTA2, IL15, PSMB10, PAK2, TNFSF10, FAH, MR1, BEST1, CTSA, PSMB9, HOPX, STN1, PTPRC, ZNF185, SPARC, SUFU, CD3G, ASAP2, FRMD3, CMIP, MAX, TNFAIP6, KCNJ2, LUC7L

Column: 41598_2024_66946_MOESM1_ESM.pdf-122-ACOX1
Genes (47): IFIT5, SMARCD3, VAMP5, SAMD4A, TMEM140, KIFC3, CXCL9, EIF3CL, ALOX12, NDUFAF3, FGL2, TYMP, ABLIM3, IFI35, TAP1, FSTL1, PROS1, ITPRIPL2, CCR1, PLAAT4, EPB41L3, IFITM3, MT1A, IL1B, PSME2, H2BC11, GADD45G, ITGB3, TNNC2, MMRN1, ESAM, APOL1, PLAUR, DDX60, SLC6A12, CMTM5, IL12RB1, ANKDD1A, IL27, CAVIN2, GPR42, GPBAR1, ETV7, SCO2, SOCS1, KLHDC8B, ARHGEF10L

Column: 41598_2024_66946_MOESM1_ESM.pdf-123-GBP2
Genes (47): CXCL10, C2, ACRBP, TRIM22, UBE2L6, CASP5, LY6E, TFPI, MYOF, ANKRD22, LGALS3BP, PDCD1LG2, EPSTI1, RBAK, APOL6, GBP1, C1QA, TREML1, IFIT2, PVALB, GBP6, WARS1, RTP4, CLDN5, LAP3, FBXO6, TMEM158, GP6, GP9, IRX3, CD226, SOD2, TIMM10, CD274, STAT1, C1QC, SERPING1, ITGA2B, FCGR1A, GCH1, MYL9, IFIT3, TSPAN9, OASL, MT2A, GBP4, BATF2

Column: 41598_2024_66946_MOESM1_ESM.pdf-124-Gene
Genes (48): LDHB, OCIAD2, RPL7, GYPE, RASGRP1, GPR183, PVRIG, NELL2, TSPAN7, IFNG, MS4A1, RPL26, RPS23, GAL, GPR18, GZMM, TIMD4, TXNDC12, HSD17B8, GYPA, ETS1, LAIR2, CENPK, CD8A, LRRN3, CD3D, SKAP1, TOP2A, CD52, CD2, SLC25A23, CHST12, RPL14, SPOCK2, CXCR3, MCOLN2, RPL23, GZMK, CLC, GZMA, TC2N, PARM1, CD27, TYMS, SH2D1A, FCMR, TARP, PCLAF

Column: 41598_2024_66946_MOESM1_ESM.pdf-125-SP4
Genes (50): HDDC2, PCMTD2, STMN3, RFX7, CD6, ADGRG5, TBC1D4, RPS18, MAP4K1, SNRNP70, ASPM, PTPRCAP, ABCB10, PBK, EOMES, LYPD3, ITK, KLHL3, TRIB2, LZTFL1, TGFBR3, BCAS4, KLRD1, CD96, KLRB1, TMEM204, LIME1, SMC6, LAX1, SSPN, RPL5, E2F2, MRPL40, RPS28, NOC3L, PEBP1, PCNT, PTPN4, TMEM107, CCDC14, KIF20B, COX6C, ZBED2, SLAMF6, HNRNPH1, PYHIN1, ITPR3, PASK, ITGB3BP, STAMBPL1

Column: 41598_2024_66946_MOESM1_ESM.pdf-126-ZNF23
Genes (50): CCND2, ECHDC2, RPL21, SEC11C, AKR1B1, RPS3A, MSC, RPA1, CD244, SH3YL1, LANCL1, MRPL1, SEL1L3, UROS, ASF1A, DTL, CD3E, CD7, NMT2, RPL31, RAD51AP1, S1PR1, ATG14, VPS36, MYB, SLC4A7, PRSS23, ICOS, CEP78, TFRC, STAT4, RPL17, TK1, PCED1B, CELSR3, CMPK1, CTSW, ITGB7, IRF4, PTTG1, PARP15, MDC1, ESYT1, STK39, BHLHE41, LY9, CACNA2D3, RAP2A, PRKCH, ZNF529

Column: 41598_2024_66946_MOESM1_ESM.pdf-127-GPA33
Genes (46): KLRG1, CD3G, WEE1, FAM167A, MEF2D, SPNS3, PPP3CC, MCM5, NOP58, INPP4B, WDR54, RBX1, NUCKS1, TOX, CYFIP2, CDC7, USP12, RAB33A, ARL4C, ENOSF1, UQCRHL, RPIA, CUL4A, RPS24, BANK1, CD247, TMEM181, UPF3A, LPAR5, MCM6, RRM1, HPCAL4, ATP6V0E2, CD5, RPS15A, KLF12, TMEM14B, COL4A4, CPOX, COX7C, IL23A, PLEKHA1, GTF3A, MAL, MTX3, NCALD

Column: 41598_2024_66946_MOESM1_ESM.pdf-128-CXCR7
Genes (49): CDR2, RPL22, RAB40B, EPHA4, TTK, RPS17, ST6GALNAC6, LRFN3, RABGGTB, UAP1, GRPEL2, ARHGEF3, GFI1, RFTN1, DNAJC9, CRYZ, COCH, TMEM14A, CIRBP, SNX25, ZNF827, CD70, PTPN22, IL2RB, ZNF91, ZNF256, MXD4, BIN1, TARBP1, SLC27A5, DRC2, TOMM5, BEX2, PLAAT2, ZNF540, MRPL13, GLOD4, CLIP3, ADGRB2, LAMA5, EVL, ABCE1, BMI1, RPL13A, ZNF831, FNBP4, KLRC1, ESYT2, SETBP1

Column: 41598_2024_66946_MOESM1_ESM.pdf-129-CCDC88C
Genes (49): DYRK2, ZZZ3, NUSAP1, RRN3, RSL24D1, CCNF, HINT1, ARL5A, HSPE1, BOLA3, RPL15, HMGN1, PIGQ, CLEC2D, TRAPPC6A, EBP, RPL12, TRIM2, DENND2D, AIDA, SRP72, FBL, NUP88, PRC1, RRAS2, CD28, RPL10A, CARD11, REXO2, CENPE, IL32, RFC4, ELAPOR2, COXFA4, PPP1R16B, KLHDC2, GIMAP5, PABIR2, RNASEH2B, CAPN12, IFI27L1, CD248, GPR55, MBNL1, ATM, SENP7, KIF22, CCT2, MRPL50

Column: 41598_2024_66946_MOESM1_ESM.pdf-130-P2RY10
Genes (48): CARHSP1, DEXI, KLHL42, CRTC3, SH3GLB2, ZNF22, CATSPERB, LYRM7, ORMDL3, MARCKSL1, RNF144A, PRKCQ, DDX18, SLC38A1, MIS12, NIPA1, FAM117B, ALG5, N4BP2L2, MEX3C, SIT1, OPTN, ATOSA, KNTC1, DLAT, NIF3L1, CBLB, RPLP0, MRPS28, METAP2, PPP1R2, TMEM200A, CFAP97, CDCA7, UPK3BL1, ATIC, RNF157, FBLN5, CPA5, SUB1, TOMM20, MRPL32, MND1, TOMM7, CA5B, MRTFB, MAT2A, MOAP1

Column: 41598_2024_66946_MOESM1_ESM.pdf-131-LPIN1
Genes (48): RPL35, SRSF8, CHCHD6, SCGB1D4, ARRDC5, GLO1, MRPS6, USP7, MINPP1, CEP290, IMPDH2, MACO1, GOLGA8B, GRAMD2B, LBH, BIVM, TSPYL5, PI4K2B, ZFP90, NAP1L4, RPL4, ZNF428, PAQR9, EXOSC8, RPS6, BTAF1, NCAPG2, SPTAN1, PRICKLE4, DDX55, MAGEF1, EEF1E1, PCID2, NOL11, PDXP, RBM15, HNRNPDL, LSM7, ZNF30, DPH5, FCGBP, CTLA4, AK1, MFSD6, RCOR3, LYAR, NPAT, ERAL1

Column: 41598_2024_66946_MOESM1_ESM.pdf-132-USP24
Genes (50): FCRL5, MRPL14, CHAC2, LIG1, KCNK12, DOCK10, ACAT1, KRT28, POLR1E, H4C3, BCL11B, XPO4, RPAIN, SS18L2, ANGEL2, APEX1, BRIX1, THAP12, TET1, DBP, NSMCE4A, EIF3A, RBBP7, MRPS33, EIF3J, NSMF, SLFN13, SUSD3, BCKDHB, NUF2, PABPC4, KIF14, RALGDS, POLR2H, NEIL2, UBE2Q2, MLLT11, GLS, ZBTB14, CES3, TBC1D19, SLC25A42, SIGLEC8, SBDS, OGT, SAE1, NUCB2, SRSF6, MBNL2, STOML2

Column: 41598_2024_66946_MOESM1_ESM.pdf-133-COPS3
Genes (48): GTSF1L, DARS1, TBC1D10C, TECR, ZNF26, BZW2, UBE2N, ELP3, PUS7, FKBP2, ASMTL, PRPS1, AGK, HACD2, AGAP6, NIFK, FASN, SOD1, DNMT1, CERK, NAA16, NDUFS5, PLSCR3, RPS6KB1, CKS1B, MCUB, OXCT1, RPS3, CSAG2, OSTC, TSEN15, PNPLA7, CHD9, DUS4L, CSE1L, PPP1CC, BLM, ERH, TAF9, ARL6IP1, ILF3, STK26, RPL7A, PPAT, MIF, TMEM177, TOP2B, KAT2B
